Paper: PMC8360490
Source: Rummagene, which extracts columns of genes from supplementary tables. Genes are given as human symbols even where the study used another organism, and not in the table's order.

Column: medi-100-e26474.nxml--Gene
Caption: databases were performed. According to the Oncomine database, the mRNA expression levels of AURKA, CCNA**2**  The hub genes in the TCGAAURKACCNA2CDK1FEN1GAPDHPCNAPLK1TOP2AMYCAKT1
Genes (10): AKT1 AURKA CCNA2 CDK1 FEN1 GAPDH MYC PCNA PLK1 TOP2A
